Gene lists read by software from the paper's tables and supplementary files (Rummagene). Names were converted to human gene symbols, whatever the organism studied; row order is not kept.

Genes (7): FTH1 GATA2 IREB2 NCOA4 SLC40A1 TF TFRC
Column: table_s1_tkaf056.pdf-0-Unnamed_0

Paper: PMC12624866
